Paper: PMC12743465
Gene lists read by software from the paper's tables and supplementary files (Rummagene). Names were converted to human gene symbols, whatever the organism studied; row order is not kept.

Column: dddt-19-11525.nxml-Table_1-Gene
Genes (5): BGLAP, GAPDH, GPX4, RUNX2, SLC7A11
